Paper: PMC3161318
Gene lists read by software from the paper's tables and supplementary files (Rummagene). Names were converted to human gene symbols, whatever the organism studied; row order is not kept.

Column: 2407.nxml--Nearest_gene
Caption: Twenty single nucleotide polymorphisms (SNPs) were included in the current meta-analysis (Tables 2 and **3**)  Dietary zinc intake and the genetic variants meta-analyzed interactions on fasting glucose levels*PROX1GCKRG6PC2ADCY5SLC2A2DGKB/TMEM195GCKSLC30A8GLIS3ADRA2ATCF7L2CRY2MADDFADS1MTNR1BC2CD4BIRS1IGF1SEC63D1SAP30 L
Genes (18): ADCY5 ADRA2A C2CD4B CRY2 FADS1 G6PC2 GCK GCKR GLIS3 HFM1 IGF1 IRS1 MADD MTNR1B PROX1 SLC2A2 SLC30A8 TCF7L2
